Paper: PMC2082044
Gene lists read by software from the paper's tables and supplementary files (Rummagene). Names were converted to human gene symbols, whatever the organism studied; row order is not kept.

Column: 1471-2164-8-332-S1.doc-0-Gene_Symbol
Caption: Pearson's correlation coefficient as the sample and the gene expression similarity measures, respectively. Figure **1**  Additional file 1Table S1 – The functional annotations for the known genes included in G2  Click here for file
Genes (15): BCL7A CCNH DNAI7 EDEM1 FCRL3 HERC2 IRAG2 PIK3CG PPM1G SPRED2 TAF9 TNF UBE2H XKR6 ZMYND8
